Source: Rummagene, which extracts columns of genes from supplementary tables. Genes are given as human symbols even where the study used another organism, and not in the table's order.

Genes (100): MAN1A2, MACF1, CDK8, KCTD3, TLE1, HOMER1, LDB1, OTUD4, HCFC1, USP9X, ARID1A, FOXC1, RAB11FIP2, CASKIN2, SLMAP, EP300, SRGAP2, ERBIN, DYRK1A, CCNI, COL4A2, NCOA1, ROCK2, CDIPT, SLC6A8, CRIM1, PPP2CB, CDC42BPA, TBC1D10B, CRY1, MPRIP, IRF2BPL, EN2, PIP4K2A, USP7, FYN, ARHGAP35, DZIP1, BCOR, GAS1, APAF1, PATZ1, ZBTB10, PHF10, CDK12, ZNF768, SAMD4B, ARHGEF12, INPPL1, SRGAP2C, TLE4, CHSY1, ROCK1, FOXP4, CAMSAP2, WNK1, TAB2, PCNX3, CCDC88A, PPP6R1, CDK13, SLIT2, POLR2A, LIMD1, ADCY9, CHD1, PCDH7, FZD8, KMT2D, KPNB1, SRGAP2B, EFNA5, RAPGEF2, PTPRF, NSD3, TOP2B, EBF3, MYO9B, MIB1, PPP4R3A, LGR4, FBXL19, MEGF8, WNT5A, IGF1R, KDM5C, FBRS, LRFN3, SIPA1L3, MED13L, MAP4K4, CREBBP, EFNB2, ATP7B, WDR26, CD2AP, HIPK1, TLE3, ROBO1, RAI1
Column: 41467_2022_35019_MOESM5_ESM.xlsx-Sheet1-ABCA3
Caption: and RT-qPCR. V5-SBP-DAP5 efficiently associated with WNK1 and ROCK1 mRNAs but not GAPDH (Fig. **2**)  Supplementary Data 2

Paper: PMC9726905
